Paper: PMC10210165
Source: Rummagene, which extracts columns of genes from supplementary tables. Genes are given as human symbols even where the study used another organism, and not in the table's order.

Column: DataSheet4.docx-0-GeneCards
Caption: Click here for additional data file
Genes (415): MAPK14, ERCC6, BCR, NOS2, EDNRA, TTR, ABL1, RHOA, SFTPA1, MRTFA, FIP1L1, CYP2E1, IL6ST, FOXO3, PIK3C2A, STAR, CCR6, MIF, FGF2, PDCD1, CDK2, TNFRSF1A, PLG, SMAD3, RET, BCL2, ICOSLG, NCAM1, RANBP2, IL7, AGER, CD40LG, CEACAM6, SLC22A12, SOX9, CD274, LBP, IL5, FGFR3, NSD1, APC, FBXW7, CTLA4, IL6, DPP9, TP53, MBP, SLC9A3, MAPK8, NKX2-1, CSF3, CDH1, IDH2, TNF, HLA-A, EP300, FGF7, FGA, CP, IRF3, NABP1, STAT1, LPIN1, DDX41, U2AF1, CEBPA, DNAJC21, PML, MET, RAF1, RB1, CEBPB, FAS, HRAS, IKZF1, IL1RN, ASXL1, TSC1, ESR1, CDK1, SMARCA4, NUMA1, BRCA2, BMPR2, HMGB1, TSC2, PRKAR1A, IL17A, MBL2, MLH1, MARS1, HGF, CYP3A4, NUP98, GFAP, THPO, CYP2C19, FLCN, SFTPA2, BRAF, LEP, CCR5, HAVCR1, ANXA5, FLT3, APOE, NPPA, GNB1, PICALM, CSF1, SH3GL1, BCL6, RYR1, MAP3K8, CCL2, MPL, VEGFA, STAT3, CALCA, MYC, TICAM1, SHH, HLA-DRB1, NQO1, FGFR2, SETD2, EGF, MECOM, SERPINA1, NOTCH1, ABCB1, ADAMTS13, WT1, KIT, LRRC56, TGFB1, PARN, GATA1, SELE, ADA, HFE, DICER1, TBL1XR1, ENG, IFNA1, FLT1, HLA-DQB1, CXCR4, MYB, SERPINA3, FBN1, CCND1, LCN2, TP73, GZMB, MAPK1, ITGAM, IL3, PAX5, IL18, CHEK2, XRCC1, RUNX1, CDKN2B, CXCL12, ITGA3, IL2RA, GAPDH, AKT1, HPRT1, HSP90AA1, CTNNB1, SYK, PMP22, JAK2, MSH2, PPARG, IL10, MAP2K1, MUC5AC, ENO2, NPPB, CALR, JAK3, MLLT10, SOD2, GATA2, TBK1, DNMT3A, SERPINE1, JUN, ACE2, LPP, F2, CD40, MME, EZH2, ERCC2, SPP1, AGTR1, MYCN, RINT1, HIF1A, IL1B, PTPRC, CD34, SFTPB, MB, CDKN1A, CHAT, VWF, ETV6, PLAT, NRAS, PDGFRB, KDR, MVP, CDKN1B, THBD, CAT, FN1, ALK, MDM2, RELA, SAA1, PDGFRA, RARB, NBN, IGF1R, MUC5B, ANGPT1, CREBBP, BAX, ANGPT2, CD79A, IRF2BP2, CBFB, HBB, VHL, MMP2, SMPD1, INPP5E, CPT2, DSP, KNG1, MXRA5, IL1A, CASP3, ELANE, ERCC6L2, CYP2A6, IL13, ERBB2, SCGB1A1, EPO, CSF2, NFKB1, PTPN11, SEPTIN9, TYMS, STK11, ALDH2, CD4, INS, PARP1, MCL1, PIK3CA, JAK1, CCL11, TNFSF10, TRMU, IFNG, MUC1, PMS2, TNFRSF10B, NPM1, CD44, CXCL8, DNMT1, EDN1, CHUK, FAM13A, CCN2, SERPINC1, SF3B1, ADRB2, SMAD4, NUP214, TGFBR2, TET2, HLA-B, GPT, XIAP, CST3, GBA1, BCOR, NOTCH3, CD8A, NF1, HMOX1, FCGR2A, F3, FGF10, IL2, MMP9, IL1R1, SOD1, RARA, MEFV, IRF1, TLR2, PTGS2, HP, MMP1, IGF1, COPA, FARSB, BRCA1, ERBB3, CDKN2A, MAPK3, GSTP1, ITGB2, C3, VCAM1, BCL2L1, FGFR1, SFTPC, CASP9, IL4, FOS, CTSB, PIK3CG, ROS1, ABCA3, STAT5A, ICAM1, CASP8, GSTM1, CXCL10, ABCG2, FOXP3, FASLG, SFTPD, PTEN, SIRT1, BDNF, ATP11A, CYP1A1, ALAD, STAT5B, NLRP3, SETBP1, CFTR, F5, CCL5, SLC2A1, ITGB1, TERT, CAV1, NFE2L2, ZBTB16, CXCR3, MPO, BIRC5, PRTN3, ABCC1, SELP, KITLG, KRAS, KMT2A, MTOR, MTHFR, CD36, TLR5, CRP, NOD2, HMBS, NOS3, TOP1, NTRK1, RTEL1, NGF, MYH11, CD46, B2M, CFH, ALOX5, HADHA, CREB1, TLR3, ALB, RUNX1T1, STIL, PRKN, H2AC18, CDK4, TLR4, G6PD, ACE, TGM6, IDH1, TRAF3, EGFR, SRC, BCL10, ATM, FHIT, TIMP1, CCL3, ELN, REN, STN1, ERCC1, CYCS

Column: DataSheet4.docx-0-DisGeNET
Caption: Click here for additional data file
Genes (91): CASP8, CAT, FCGR1A, TLR4, C3, PLA2G2A, SCGB1A1, FADD, IL1RN, NOD2, PPARG, HMOX1, ASCL1, ELANE, OPA1, CCL4, NQO1, TGFB1, PLAU, F2, FLT1, MFN2, FAS, FCGR2A, KDR, IL33R, HMGB1, IFNG, PROCR, FCGR2B, SFTPD, GOT1, MMP2, MST1R, AQP5, ICAM1, MMP7, CCL2, AGER, IL4, IL18, ACVR1, IL1B, FGA, VEGFA, TXN, NOS2, XDH, GSR, MMP9, TNF, CXCL2, ALB, P2RY12, MFN1, CASP3, EDN1, NFE2L2, CYP1A1, ADRA2A, TFF1, BCL2, VIP, IL17A, EPHX2, SLPI, PTGS2, ITGB2, EPHX1, PAK1, PECAM1, IL6, SERPINE1, IL13, THBD, TIMP2, TNFAIP6, GJA1, ADAR, IL2, CAV1, BAX, TFF2, APOA1, AKAP12, IL10, PAWR, F3, MYLK, FASLG, CXCL6

Column: DataSheet4.docx-0-ALL
Caption: Click here for additional data file
Genes (455): F2, SERPINC1, MFN2, MBL2, SFTPD, STAT3, NOS2, EPHX1, CAT, GAPDH, MTOR, ADRA2A, CEBPA, HPRT1, FGF7, NTRK1, CCL5, TFF2, TLR4, CD79A, RARA, RINT1, EPHX2, HLA-B, NOD2, NPPB, TFF1, BDNF, ALDH2, MMP1, HLA-DRB1, SRC, VIP, HADHA, KITLG, NSD1, ABCB1, CASP3, CDKN1B, MPL, PMP22, CD40LG, TRMU, ATP11A, SCGB1A1, STAR, TBK1, NCAM1, H2AC18, HLA-DQB1, IRF1, TGFBR2, MAP3K8, PRTN3, JAK1, SH3GL1, DNMT1, HMBS, FGF10, SOX9, PIK3CA, ZBTB16, CSF2, PDGFRA, APOA1, ESR1, TGFB1, GZMB, ENO2, MAPK3, CCND1, NRAS, MET, ERCC1, MTHFR, CCN2, G6PD, NPPA, FCGR2B, RB1, SERPINA1, ANGPT2, CALR, SMAD3, CXCL6, ETV6, ANGPT1, ALOX5, ALB, XRCC1, MCL1, FADD, IL1RN, CALCA, DSP, SOD2, WT1, HMGB1, B2M, DPP9, LRRC56, NABP1, PTPN11, MFN1, IL17A, ICOSLG, IL1A, BMPR2, EDN1, STK11, MDM2, BCL2, RET, MLH1, CD8A, CXCL10, BIRC5, CD274, TTR, MYB, MLLT10, JUN, IL1B, ITGB1, BCL2L1, SELE, CD4, APOE, HP, RARB, NLRP3, ELANE, NGF, RANBP2, BRCA2, TERT, MMP2, CYP2E1, IDH1, PIK3CG, RYR1, SMPD1, PAK1, TSC2, NPM1, PTPRC, FCGR1A, NF1, GSTP1, PARN, GSTM1, EZH2, HGF, TRAF3, KNG1, MXRA5, CD36, CTSB, MYLK, CCL3, STN1, VWF, INPP5E, HAVCR1, ACE2, LPIN1, TBL1XR1, MECOM, PLA2G2A, COPA, ITGAM, CCL4, FGA, MARS1, MMP9, NBN, RUNX1T1, TNFRSF10B, GBA1, PARP1, KIT, CTNNB1, PAWR, MMP7, MSH2, CDK2, MYH11, EDNRA, CYP3A4, ERCC6L2, GFAP, PICALM, IL2, OPA1, MIF, TLR2, TNFAIP6, TIMP1, FN1, CDH1, RTEL1, SAA1, CYP1A1, MAP2K1, ITGA3, STAT5B, RELA, NUP214, SETBP1, ERBB3, STIL, KRAS, IL5, FIP1L1, FGFR1, FBXW7, GATA2, STAT1, PLAU, MME, NOTCH3, CHUK, TYMS, CBFB, FGFR3, HFE, CD34, BCL10, IL3, PTEN, TSC1, INS, ASXL1, SOD1, ACVR1, SYK, IL33R, PDGFRB, NQO1, AGTR1, VEGFA, PECAM1, NUMA1, MST1R, C3, FASLG, CAV1, MAPK14, ICAM1, AKAP12, PLG, FAM13A, AGER, TLR3, FCGR2A, DDX41, GOT1, THPO, IFNG, CDKN2B, ABCG2, CTLA4, IL18, KDR, PRKN, JAK2, SFTPC, CSF1, VCAM1, AQP5, IL13, DNMT3A, TNFSF10, GSR, FAS, PIK3C2A, ITGB2, IRF3, TICAM1, MUC5B, MUC1, APC, GNB1, CXCL8, CEACAM6, CYCS, EGF, SELP, TP53, TNFRSF1A, CXCL12, IFNA1, TXN, NOS3, CXCL2, IKZF1, IL10, ADA, HLA-A, ADRB2, IL6, CHEK2, XIAP, JAK3, NKX2-1, IL7, CRP, ERCC6, CXCR3, CFTR, LCN2, ADAMTS13, PMS2, MVP, SLC9A3, ABCC1, MRTFA, IRF2BP2, CCL11, SLC2A1, FLT1, CCR5, CYP2A6, PAX5, BCOR, STAT5A, IL6ST, IL1R1, RUNX1, THBD, BAX, CXCR4, ADAR, NOTCH1, FOS, F3, SMAD4, TP73, TNF, GJA1, CPT2, PML, SEPTIN9, FLT3, CD40, MBP, NUP98, SFTPB, REN, LBP, MYCN, F5, ANXA5, TLR5, SERPINA3, HSP90AA1, CASP8, MAPK8, FGFR2, BRAF, NFE2L2, CDKN2A, KMT2A, FHIT, IGF1R, HRAS, ROS1, TGM6, SMARCA4, CASP9, IL4, CREB1, CREBBP, AKT1, FOXO3, SLC22A12, FOXP3, NFKB1, ATM, CSF3, MYC, PRKAR1A, EPO, CYP2C19, FLCN, PPARG, SETD2, CD44, HMOX1, RAF1, FGF2, GATA1, ASCL1, MEFV, ERBB2, IL2RA, FARSB, CDKN1A, MAPK1, HBB, VHL, DICER1, BRCA1, ELN, PROCR, CST3, SIRT1, CHAT, XDH, SERPINE1, U2AF1, PLAT, CP, EGFR, P2RY12, HIF1A, ABCA3, MUC5AC, TIMP2, CDK1, TET2, PTGS2, RHOA, SFTPA1, LEP, ENG, SFTPA2, CCR6, FBN1, GPT, CDK4, IDH2, IGF1, CFH, BCR, ABL1, LPP, ERCC2, MPO, CCL2, SHH, TOP1, PDCD1, BCL6, ALAD, SLPI, DNAJC21, ACE, EP300, SF3B1, SPP1, ALK, MB, CEBPB, CD46
